Gene lists read by software from the paper's tables and supplementary files (Rummagene). Names were converted to human gene symbols, whatever the organism studied; row order is not kept.

Genes (14): PTPRC, TLR4, CD44, NT5E, CD8A, CD47, MRC1, THY1, CD4, CD163, CD81, CD63, PECAM1, CDH5
Column: Table_1.docx-0-Protein_name
Caption: were isolated from this filtered cells suspension using magnetic beads conjugated with anti-CD105 Ab (**Supplementary Table S1**)  Click here for additional data file

Paper: PMC7509153
